Paper: PMC12841294
Gene lists read by software from the paper's tables and supplementary files (Rummagene). Names were converted to human gene symbols, whatever the organism studied; row order is not kept.

Column: genes-17-00040.nxml-Table_1-Gene
Genes (7): AR, AXIN1, DMRT1, INSL3, KCTD13, NR5A1, RXFP2
